Paper: PMC3201212
Source: Rummagene, which extracts columns of genes from supplementary tables. Genes are given as human symbols even where the study used another organism, and not in the table's order.

Column: 1741-7007-9-54.nxml--Human_gene_symbol
Caption: roles for these genes in regulating cell morphology in human cells, each of the **2**  Cell morphology and cytoskeleton organisation in PMM-depleted PC3 cellscontrolARCZRANB1C20orf142CAMSAP1FMNL1FAM40AC21orf2FMNL2ZNF135ZMYM3PHIPFAM40BFNBP3FMNL3Rac1LIMD1SH3KBP1RhoASH3D19ZMYM4WAVE3LARP4DIAPH1RhoUCAPZBCFL1PDZK8ZMYM6Cdc42WTIPBRWD1BRWD3HYPCEPB41L4A
Genes (26): FITM2 PDZD8 PHIP PRPF40B FMNL3 BRWD1 ARC WTIP STRIP2 CAMSAP1 LIMD1 STRIP1 ZMYM4 BRWD3 LARP4 FMNL1 SH3D19 ZNF135 EPB41L4A CFAP410 ZMYM6 PRPF40A FMNL2 ZRANB1 SH3KBP1 ZMYM3

Column: 1741-7007-9-54.nxml--Gene_symbol
Genes (30): ZMYM3 DIAPH1 FITM2 CFAP410 LIMD1 FMNL2 PHIP CFL1 ZNF135 BRWD3 WTIP FMNL3 EPB41L4A WASF3 FMNL1 CAMSAP1 SH3D19 ZRANB1 PDZD8 SH3KBP1 PRPF40B PRPF40A CAPZB STRIP1 ZMYM4 ARC ZMYM6 BRWD1 STRIP2 LARP4
